Paper: PMC7931347
Gene lists read by software from the paper's tables and supplementary files (Rummagene). Names were converted to human gene symbols, whatever the organism studied; row order is not kept.

Column: 13024_2021_433_MOESM12_ESM.xlsx-UP-Perkins_E_Burr_K_et_al; 13024_2021_433_MOESM12_ESM.xlsx-UP-Unnamed_1
Caption: we next performed transcriptomic analysis of cortical neurons derived from two independent C9ORF72RE iPSCs (C9–**1**)  Additional file 12
Genes (29): ACTR3B ASTE1 CBLN1 CEP85L CSRP1 CXCL6 CYTL1 DES DLK1 DPP7 FTH1 GABRQ GOPC HENMT1 HMGCLL1 IRAK1 KLHL20 LTBP4 MYL9 NEK11 NMRAL1 OCIAD2 PCDHGC3 PTGES PTGR1 SBF2 SCG5 SIGIRR VAMP5

Column: 13024_2021_433_MOESM12_ESM.xlsx-DOWN-Perkins_E_Burr_K_et_al; 13024_2021_433_MOESM12_ESM.xlsx-DOWN-Unnamed_1
Caption: we next performed transcriptomic analysis of cortical neurons derived from two independent C9ORF72RE iPSCs (C9–**1**)  Additional file 12
Genes (11): ANKRD45 ENPP4 GDPD3 HTR2A LASP1NB PCDHGC4 SERTM1 SHISA9 SIM2 SLC10A4 TRH
